Paper: PMC4875643
Gene lists read by software from the paper's tables and supplementary files (Rummagene). Names were converted to human gene symbols, whatever the organism studied; row order is not kept.

Column: 12888_2016_855_MOESM7_ESM.docx-0-Unnamed_1
Genes (6): NOL9, TFB1M, PPIA, GAPDH, SKP1, SNCA
